Paper: PMC9075786
Gene lists read by software from the paper's tables and supplementary files (Rummagene). Names were converted to human gene symbols, whatever the organism studied; row order is not kept.

Column: RA-009-C9RA06329C.nxml--GENE
Caption: vascular endothelial growth factor A (VEGF-A) and serine proteinase inhibitor family member 1 (SERPINE1) (**Table 2**)  The results of network topological analysis by CytoscapeVEGFASERPINE1F2TNFFGASERPINC1PTGS2PF4HGFCRP
Genes (10): CYP2C9 EPO FLT3 GUCY1A1 KLKB1 PTGS2 SERPINC1 SLC23A1 SPP1 TNF

Column: RA-009-C9RA06329C.nxml--Name
Genes (10): CRP F2 FGA HGF PF4 PTGS2 SERPINC1 SERPINE1 TNF VEGFA
